Gene lists read by software from the paper's tables and supplementary files (Rummagene). Names were converted to human gene symbols, whatever the organism studied; row order is not kept.

Genes (12): CCR6, CD34, PDCD1, NCAM1, CD14, CD4, CD19, CD8A, PTPRC, KLRB1, CCR4, CCR7
Column: v319.xml-Table_1-Marker

Paper: PMC10330249
